Paper: PMC11049937
Source: Rummagene, which extracts columns of genes from supplementary tables. Genes are given as human symbols even where the study used another organism, and not in the table's order.

Column: ijms-25-04478.nxml-Table_2-Gene
Genes (13): BAP1 BRIP1 BRCA1 DLC1 WRN FHIT PRKCD MTUS1 ATM MSH2 MLH1 LZTS1 TP53
